Gene lists read by software from the paper's tables and supplementary files (Rummagene). Names were converted to human gene symbols, whatever the organism studied; row order is not kept.

Genes (5): AKT1, EGFR, ERBB2, GLI1, RPS6KB1
Column: 41598_2019_Article_49786.nxml--Unnamed_0
Caption: Since high Rab**1**  The relationship between the expressions of Rab1A and mTOR relevant gene targets including HER2, EGFR, AKT, S6K, GLI1 and mTOR in TCGA databaseESCAmTORS6KGLI1AKTHER2EGFR

Paper: PMC6746845
